Paper: PMC10963792 (part 1 of 2)
Source: Rummagene, which extracts columns of genes from supplementary tables. Genes are given as human symbols even where the study used another organism, and not in the table's order.

Column: 41598_2024_57794_MOESM6_ESM.xlsx-Sheet2-Unnamed_6
Genes (2064): CYTL1, AGXT, FAM117B, BCCIP, ZFP3, FHL2, TCAP, PPP4R2, NFRKB, FST, CIMAP1C, DNAAF5, RAB34, PDZD8, TAC1, PCYT2, NDNF, SYT5, COX6A2, CNPPD1, RRP36, OLFML2A, ACTR1B, CCPG1, RAX2, KIAA1217, NKD2, KLHDC8A, MED15, SOX11, UBXN4, UBOX5, ASNS, TNFSF8, CMTM3, RNF113B, MAPT, OPA3, CD70, ARFRP1, AGFG1, GDPD3, MESD, PHLDA3, LY75, PRSS27, ZNF292, FOXI2, PDE1A, GABRE, NFKB1, ZSCAN2, ASAP1, PCDH1, RBMXL1, RECQL5, PDZD4, SRPK1, FANCE, CD44, ZNF219, BZW1, USP38, DUSP7, SGCA, CNTFR, PDHA2, SUCO, GCNT1, WTAP, DNAJC30, FGF22, NOD1, TRAF2, TRMT10C, LIN54, PALM2AKAP2, MYOM1, G3BP2, ZFYVE16, IFI16, IQGAP2, ABCC9, LPAR1, XRCC3, NFIL3, TBC1D10B, LAMA5, POU6F2, OGFOD2, RNPEP, SLC35B4, MORC3, TEX35, PLSCR1, GSKIP, SCAND3, SERTAD2, DDX21, SFPQ, XPO7, USP34, SLC36A4, ARMCX3, PTPN2, MAT2A, SERPINA3, PDP2, IL17RE, RPL36, NKX6-3, NUS1, TBL1XR1, ZNF263, MAPK1IP1L, H2AZ2, TPR, ACTC1, EFR3A, PDZD11, ATG4C, GABRA3, NOLC1, PRF1, SRSF2, OR10H2, IQGAP1, MYPN, OR5P3, GCH1, AADAC, MDN1, SYP, SYNPO, IFT80, GTF2B, EYS, RNF115, LCP2, CA3, PRPS1, CFHR5, PLPPR3, LMOD2, PPT1, KIF5B, TMEM80, SLC9A6, CNGA4, CNGA1, RIPK2, KRTAP2-4, PDE11A, HDAC9, AP2B1, MANF, CLRN2, CCDC154, CGGBP1, ECSIT, MAGEA12, SEC24D, TAF1C, OXER1, ANO3, POGZ, PIWIL4, G3BP1, ARRDC4, DUSP14, ZNF786, PAGE4, TSLIG3B, GORAB, SLC29A1, PAQR9, ETS2, CCDC69, SSR1, SNX32, MGAT3, NOL8, ATP1B3, CLIC2, MTA2, PPARA, OR5B12, TLR7, PTPRU, ME3, WNT11, TXNDC17, BSPH1, DIPK1B, AVPR1A, KCNAB1, PDIA6, MKRN3, ITGAV, SQOR, HSPG2, DTX2, CSPG4, TMEM161A, USP51, APOC2, AGPAT2, SMIM15, MYL2, IRGC, KLF10, KRT72, NKX2-1, SLC2A6, ADAMTS12, KIF25, GNB4, LARS1, CMC2, PPP1R8, PA2G4, OBSCN, BTBD18, IKBIP, RAI14, TET3, NMI, KCTD7, OR2M5, TPPP3, GIT2, MMAB, MAML3, FARP2, WFIKKN2, POMT1, TNN, INTS8, ASNSD1, CPLX4, RARRES1, ST6GALNAC1, PTX3, CYP1B1, MYH1, CYBB, TRPM6, SF3B1, TMEM63C, PPCDC, CNIH1, ZNF267, DYRK2, TMEM234, COPS3, FAM170A, NPBWR2, USP22, TOP3B, HAS1, DMPK, MIER1, FFAR2, MTMR3, SLC6A7, PLPPR4, SMAD9, NEK6, CREB1, SULT1C4, RBM27, SORD, NCOA4, PPP2R5C, MRPS18A, EPHX4, TAF7L, GATM, MTR, BCDIN3D, ZNF644, KAT6A, TUBG2, NPSR1, CLUH, CTNNB1, DNAJB11, IL18, MYL1, CSGALNACT1, DAZAP2, TVP23C, CSE1L, NIPAL2, ARCN1, SEC23IP, SDAD1, HES2, CA4, ADO, COPB1, ZRANB2, HAAO, NECAP2, CDKL5, C3AR1, GPHN, ZNF385A, EML4, RNF145, PTBP1, WDR41, MYL3, SAFB, GATA6, SLC71A2, NUP153, REG3G, TMEM52, MYBPC1, RBBP8NL, WDR82, USP15, ZNF251, ADAM8, MICOS10, FNBP1, VWA3B, IVNS1ABP, SERPINB1, CWC15, RPS6KA3, SLC50A1, SLC4A7, ELF2, HNRNPA1L2, INSL6, HELZ2, TTC38, KIF18B, PCM1, ACBD4, GLRX, SLC38A1, RAP1GAP2, TRIP4, PRB2, CYP26B1, SKIC2, FGFRL1, MYOC, GNL2, PBDC1, ODC1, HNRNPC, GPIHBP1, TAX1BP1, RNF175, SLC39A10, MAP3K2, DOLPP1, MVP, DRC4, CISD3, DAPK2, SYT8, VWA5A, CTR9, CAMK2D, CCND2, MTHFSD, TNR, KDM4B, ETV5, PRXL2C, TTC29, FOXP3, SRPK3, SPIN1, RAB30, IQCF1, MARF1, CIAO3, ALDOC, ITGA11, ZNF524, USP30, SPPL2C, RAP2B, CARD16, NOP2, SPCS3, MEDAG, BCLAF1, CRB2, MYOD1, GUCD1, GGA2, MORF4L2, PFN4, TOP1, PI4K2B, FBN3, CKM, IRX3, RIMS2, ANKRD53, WBP2, SRGN, CCT8, SHOC2, CAMSAP3, TNNT1, ANGPTL8, DAPL1, RNF44, OSTF1, ARL13B, AKAP10, FYB1, SOCS4, DUSP12, TRA2B, AMPD3, PINLYP, PLEKHG4B, GMFB, SLC44A1, OAS3, OR1J1, SIKE1, SDC4, PNRC1, PRG4, MAP4K4, DAO, INF2, SLC51A, TXNRD1, PSMA4, DPYSL4, FGFBP2, PDCD4, BATF, LSS, SCNN1B, RAB31, NINJ2, AKR1D1, RAD9A, ZNF32, KRT19, SDK1, POPDC1, EIF4G3, TMPRSS2, GALNT12, CIB3, TLK1, RSPH1, NOVA1, DKC1, MAPK11, LMAN1, SUPT20HL1, STMN2, KRTAP4-11, SET, MYO18B, ZNF365, GAS2L1, ENO3, SLFN12, ANKRD45, TMEM87B, BICC1, SCD, OPN3, CALD1, PIK3R1, GSDMB, PAFAH1B2, HTN1, LOXHD1, TBX22, DOCK2, PKNOX2, PPIL1, ACSL4, WASL, TM7SF2, KARS1, BAP1, MCL1, NDUFS8, SNX10, MRPL48, PLA2G2D, PHKG1, LRRC75A, NECTIN1, KLHL41, ARRB2, NUDT14, HSPA13, CYP2W1, SIPA1L2, TMBIM6, STEAP1B, CTSL, MYOM3, PWWP2B, ZDHHC7, SUSD6, SAMSN1, POFUT3, FUT3, BOD1L1, NIPBL, KIF1A, HAT1, KLHDC7A, FHIP2B, SLC24A5, POFUT1, UPK2, MGAT2, ICE1, MED16, GLIPR1, BCKDK, TSPO, NCF4, PCNA, GPR65, GYS2, GLB1, ZUP1, GNL3, WDFY1, CHD9, KCNC1, C1QL4, BOK, ADGRG1, CAPZA1, BIRC2, ZDHHC19, ST6GAL1, LSMEM1, ZC2HC1B, LVRN, LEFTY2, OR13D1, PGAM1, KLHL30, BORCS8, ZNF174, PCSK4, THAP1, TRIM6, XIRP2, DDN, TMED7, SIRPB2, PRR4, PRRC1, TFCP2, GBA2, PACS1, ENTREP1, ORMDL3, NAA50, POC1B, MID2, SUZ12, SPEN, REG1A, UBTD2, LGALS14, LBR, EPB41L4B, NUP85, UNC5D, MTHFD2, PPP1CB, HIF1A, ITGB8, FGF10, ZCCHC13, ATXN7, RAB40C, LIPE, ZSCAN10, DLG5, ULBP1, POMT2, STK17A, HIGD1C, LDLRAD1, FADS2, WDR43, ASPG, CCNJ, TSSK1B, MAP4K5, NAP1L4, MYCN, C2CD4C, ZNF805, SLC29A4, MARK4, GPR83, EZR, ABHD11, NFE2L2, TSN, GAL, PHYHIP, HCLS1, HSPA5, NANOS3, AQP5, MARK3, CPSF2, P4HA1, LCE6A, TOP2B, FGF8, HSPA4, SAMM50, CKB, HSPA14, SNTA1, EDEM3, FGF12, MAGEA8, TP53BP2, OSER1, KDM1B, THBS1, CCT2, TIGD5, NUDCD1, RBAK, FSCN3, LZTS1, MYOZ3, DNAAF10, CYSRT1, ALPI, TRAK2, TEX26, DPYD, PABPC1L, SLA2, SMC5, E2F1, POLR3H, MTAP, COL10A1, UBQLN2, SLPI, NUP50, UBE2N, NTS, TOB1, MED28, HNRNPA0, IGFN1, CNTN6, KLC1, MCF2L, TMEM120B, ZNF12, PLA2G6, PITX2, C20orf204, TAF8, ABCF1, TMUB1, BBX, HOGA1, MAMSTR, SHH, MYOG, ARHGEF28, TMEM9B, STAM, ZNF496, SRSF7, ARHGEF17, GRIK1, TAB2, B4GALT6, JCHAIN, NOTUM, FNDC3A, CELSR3, KMT5B, PALM, DCAF13, ITPKA, ZNF107, LAPTM4B, GRIK2, BTNL9, LEPROTL1, GARIN5B, CA7, NRAP, CASQ2, SNRPB2, AAMDC, LHX5, PLAC1, MESP1, CKS2, PTPRC, IL7R, DDOST, HOXA6, RAF1, RNF149, OAZ3, NNAT, SMCO4, SGTB, TMEM123, PHF7, CA5A, GPER1, MSANTD1, HEXIM1, VSIG8, TNNC2, TPMT, SALL2, SPINK4, COL5A3, CLCN7, EVX1, PRSS38, OTOP3, RPS6KC1, RHOU, LRRC59, PRPF40A, RASSF2, PRKAR1A, RNF133, YTHDF3, DCAF8L2, CYBA, HEYL, MINDY1, OR1J4, LSM14A, CNOT6, LSM5, GPM6B, PKP1, UGT2B4, LRRC26, TOPORS, FIZ1, DHX36, PAPPA, RAB12, CXCL6, SCARB1, CORO2B, MLXIPL, FAM186A, LGALS12, NGLY1, ARMC7, PAPOLG, STXBP5L, IRF2BP2, GDF5, CHST1, GALNT1, REPIN1, PSEN1, HOXC6, CASP1, GPT, MROH8, LCAT, ANP32A, NUFIP2, UBE2D2, ADGRB2, TPM4, IRAK2, ELOVL6, NRG2, RBM47, RIOK1, NRL, RNF19A, GPD2, F12, ALDH1A3, RPL22L1, SLC20A1, PKD1L2, TST, FRMD4B, OSBPL11, RYBP, TBX21, DPH6, GPT2, GPBP1, PTGR3, KRT36, CDSN, RTF1, LYSMD3, FASN, CASP3, PLCD4, CEP85L, IRX5, SEC31A, BLOC1S6, STEAP4, SHANK3, SREK1IP1, ADAMTSL4, MLKL, AGPAT5, CKAP4, LCP1, EPHB1, METTL14, ZBTB2, PLEKHS1, ESM1, PGAM2, EEF1A2, UBE2J1, MBNL1, SUPT5H, KLHL22, DKK2, RUVBL1, HCRTR2, TRIB1, NLRP5, GOLT1B, USP43, MCAT, IRX2, SLC38A2, TMEM165, STK4, LRRC28, MAPK7, CEP290, SNRPB, CCAR1, PRKACA, CENPU, HYLS1, KIR3DL3, PDX1, ACSM5, DAP, CFAP263, UFM1, RNF216, SAMD5, MAP3K7, LXN, KRT7, STK17B, DNAJB14, SPX, GTF2IRD2, HIP1R, LTV1, BRIX1, LUZP2, LDHC, CNOT8, HAND1, INPP4A, MAGT1, TMEM106B, OSBPL8, ZNF124, KLHL2, SRCIN1, SNCB, SLC6A8, GRIK5, XYLT1, PLEKHH3, RAB11FIP2, KRT14, SAMHD1, SAC3D1, SRP54, CPT2, SRPRB, MEFV, RPL31, SYCE1L, PPP1R1B, INTS6, DRAXIN, OR1C1, CBFB, GNAI3, NRN1L, PPTC7, PNPLA2, RORB, SLC26A2, PLEKHG6, BPIFA2, TGFBR2, LY6G6D, CLIC4, PF4V1, EDEM2, SDE2, HDAC6, KCNN1, RAE1, ADGRV1, ELMOD3, SLA, TPP2, DPEP1, HMGCS1, ARHGAP26, CSNK1A1, PGGT1B, NSL1, HOXA11, NABP1, SRSF1, PEX11B, USPL1, CNNM2, PLIN5, ITGA2, HSPB3, DCTPP1, ACTR3, LIN7C, GSTM5, CD38, TOX2, USP1, FKBP5, CEP170, FBXO17, BCAR1, PTP4A3, GTF2IRD1, DRC12, ACSS3, AP1S2, COPB2, UCK1, CYP3A4, SPATA31C2, CPEB4, SFTPD, PRPF19, OR10Q1, TBPL1, PHIP, SAXO4, SNX24, TAF2, ECHDC2, TSC22D2, TBC1D26, CHIC2, RP2, EDEM1, DDX6, ARHGEF40, KDM8, MLPH, NOP58, MIS18BP1, AKR1E2, ANKRD2, GLB1L3, CTCF, GJC1, CABLES1, GOT2, RTN4R, WAPL, ARL5A, PHF20L1, DNAI1, DDO, CREBRF, DOK1, PITPNA, COX6B2, ZNF24, MBD4, CDKN3, CELA3A, LPAR3, RAB28, TREH, FAM3A, BCL2L13, SCRN2, PTPRN2, KNTC1, PAX4, SLN, DNAJB2, FAM149A, KCNE5, TIMM17B, TGFB3, BSND, ZNF683, PHLDA1, DZIP1, TMEM175, PNRC2, TBKBP1, HPS5, TNNI1, LAPTM5, SHANK2, SMPD4, ING3, LCNL1, SLC25A10, CYP2A6, APOA1, PEX11A, ACAA1, CD47, PPP6R1, UCHL5, TSPAN18, SLC30A7, JAKMIP1, TEX10, GAMT, B9D1, ADAMTS4, EXD3, KANK3, MYEF2, SETD6, SALL1, ASB18, GPBAR1, RRAGA, CA12, SLC33A1, DARS1, ARHGEF7, PRRC2C, ARHGAP20, GOLGA6L9, POLG, NUP58, ZBED4, TIMM17A, TCF12, NEK4, PRRT4, FNBP4, NPS, ZNF613, GSR, KCNJ11, NEK8, ASIC4, RIOK2, LRRN2, NEB, DUSP22, ANKRD9, ZNF530, BTBD17, NCOA7, FAM186B, OR2T2, RNF138, RABEP1, MACROD1, FLYWCH1, TINAG, SPC24, RASGEF1A, MICU2, IBTK, SERPINE2, PPP1R2, TTYH1, TMEM45B, NKX2-8, KCNH4, OR10AG1, DNAJC2, SLC6A2, SLC2A4RG, MSL2, TMEM129, CCT6A, VWA1, ADIG, TMEM263, NAA10, AMD1, RSL24D1, SLC2A4, TENT2, GCK, TOM1L2, STOX1, C1QTNF2, LEPROT, TLR1, TNFSF12, WFDC8, TIPRL, MOK, MRFAP1L1, PTPN23, ENC1, B3GALNT1, FXYD3, CHD1, CRY1, SCX, ZBTB21, PRELID2, SIMC1, CYP4F22, CES4A, SNRNP40, TGIF1, NAALAD2, GFOD1, RECQL, ITLN1, TMEM167B, MAGEB10, ASGR1, SNAI2, C2, NINL, NPL, TMEM39A, CAP1, NOTCH4, TMEM53, RAPGEF3, DNAH6, DFFB, TSPAN16, HSPH1, NAP1L1, DHX9, KCNT1, KIF24, GCC2, SRSF10, UBE2K, IGDCC3, ABI1, NAGK, SYNCRIP, TELO2, HECA, APOBEC2, EFTUD2, CFAP157, REL, IER3, GATD1, CUL7, HNRNPAB, B3GNT6, SPPL2A, TAF6L, SERPINA10, USHBP1, VAMP8, NLRP14, SERPIND1, MAGEA11, ACACA, APOL5, ACADL, CLSTN2, AFF2, M6PR, PPIL6, PLP1, HRC, MYH8, RBM12, KRT9, ZNF33B, BCAM, GPHB5, XPOT, ZNF776, HPRT1, IL6ST, SPDL1, PPP4R1, GPLD1, SCN3A, PHLDB1, CTNNBIP1, CREBBP, ATP6V1B2, NAA15, MANEAL, CACNG8, ARSI, HEY2, PGAM5, DNM2, RNF43, CDHR5, OR2A25, PRRG2, TINF2, CCDC89, TCF15, MAPK8IP1, HNRNPK, RBMX, DECR2, GREM1, IHO1, FTSJ1, ATP11C, RBMXL2, SEL1L2, CCR10, OR52B6, MAK16, OSGEPL1, KRR1, CCT7, ERP44, RBM22, NPAP1, CFAP100, PDE4A, ATG9A, SLC61A1, INIP, SLC4A4, OR1F1, CHTOP, FAS, AKT2, OLIG2, TCERG1, BORCS6, CLIC1, WDR93, WNT7A, TTLL7, MAPK4, USP8, FBXL6, NLRP9, DEK, TEX30, COQ2, MYH7, KCNF1, NUCB2, RTL1, CDH11, KCNMB1, KBTBD8, SLC38A7, ANKMY1, WFIKKN1, KRT20, CLNS1A, ZC3H7B, TNFRSF8, CCDC142, RYR1, TMEM216, TMEM143, CRNN, MYBPC3, KLC4, ATP6V0B, HOXA7, DTNA, SMU1, SLC25A35, TMOD2, TTC36, SLC30A1, SLC22A11, COL25A1, TRMT44, TMEM130, KLHL20, CLTC, PIK3AP1, ALG13, GLYATL2, LAG3, ZBTB44, EEPD1, GEM, TBC1D30, ZER1, TEKTL1, LKAAEAR1, CTSS, CDC37L1, PDK2, FNDC3B, NUCLEOLIN, DIP2B, OMP, H3-3B, SLC16A8, PROCA1, PLEKHF2, SEC16B, PSME4, GFOD2, KHDC1, KPNA3, TTN, GALNT7, IPO7, COMMD8, CXCL1, FAAH, CDYL2, MYADML2, RAN, GPR27, TAS2R19, TRIM63, PLAUR, ANKS6, KLF14, GNLY, MAGOHB, WIPF1, PABIR2, ADRA2B, STOX2, CACNB3, ARHGAP15, KRT18, GPATCH2, RRP1B, SDF2L1, ARF3, FAM91A1, AGGF1, RERGL, NRBP2, TRMT61A, ZNF264, ZNF630, RRN3, ANKRD13A, CHSY1, RPAP3, SRSF3, RNF4, UCP3, RNF212, ACTA1, INPP1, GAS2, HAP1, HELQ, DEF6, VPS50, PPIH, KAZN, CFB, NEIL1, SEL1L3, WDR75, CPSF6, FAM81B, IL1R1, SOWAHA, MOG, RASGEF1C, JOSD1, MTRR, HNRNPU, MAF, SMARCA5, CPA5, TMBIM4, COPS7B, TMEM139, SLC15A4, PITPNB, ADAMTS8, DLK1, EBPL, XRN2, CHD1L, UBE2B, KLHL31, LRRFIP1, QSER1, RFX5, MYH2, ABRACL, EZH1, PAK2, VAPA, CYP4F2, FBXO36, MYO15A, RTF2, NDOR1, TMEM239, AKT3, GTF2F2, KLHL9, ZFHX2, SERP1, PDIA3, PRB1, BLNK, MGA, HDAC2, RFX7, CROCC, COX20, TMEM18, VN1R2, HMGCL, LYSMD4, NCOA5, HNRNPA3, TTLL12, EMP3, ARHGAP6, CEBPZ, TANK, CADM4, TYW3, ITPK1, SLC27A1, HES4, ZFAT, RBMS1, LRGUK, HOOK2, ADGRG2, IPO8, FBXW5, REEP6, CASP14, ULK4, LY96, PPHLN1, LAMB3, PLEKHJ1, NPHP4, PAQR6, PRPF38B, PER1, SMS, KNSTRN, TTYH2, HOXC9, GLYCTK, MYO1A, VPS4A, KLK12, BBS9, C7, PRKACB, PPP1R42, CCDC170, FOXO3, PGK1, ASCL1, ACTN2, ADAMTS2, NAMPT, ABCE1, ELF1, DAB1, FBXO43, ADAM33, CCDC186, SPON2, KLHL28, SLC27A2, SYNDIG1, GSDME, UBP1, KRTAP5-9, MFHAS1, RGSL1, TMPRSS11D, SERPINB2, SACM1L, SHROOM1, FAM20A, MYL9, CDC42, TRIM27, RCVRN, YTHDF2, DES, IL27, MRPL17, CD300E, ARMCX4, ADAMTS10, SELPLG, INSIG2, PLEKHB2, CT55, TNFSF13B, TSPYL6, PRRT3, ACTR2, EHD3, KDM5C, HDGFL3, SMC4, DLGAP1, SPTB, CAPN3, CMTM8, RAP1B, PVALB, HRCT1, TNFAIP3, HNRNPD, ZNF821, ERAP1, EPHB4, SOX15, ILF2, OSBPL10, PLEKHA2, KMT2D, TNFRSF10B, OSBPL5, DAB2IP, OR13J1, SLC25A34, AGPAT3, SLC45A1, DUOX1, FBXO5, JAK2, SYDE1, ATP1B1, KALRN, COG6, TTC6, HNRNPH3, PIWIL1, SCUBE1, GALNT17, CRACR2B, NOL11, HNRNPF, KRTAP12-4, TNKS2, SIAH3, SKAP2, LRFN4, KLHL6, KLHDC10, HNRNPR, CBX3, PITPNM2, EMILIN2, ZP1, AQP7, LSG1, GCG, GASK1A, RSBN1, LIMS2, TMEM40, ZNF541, ADGRB1, FOXL1, EIF3J, NDRG4, NUDT21, ATP13A2, SLC43A3, OSTC, BBOX1, CALCRL, VCAM1, KLF11, IGFL4, ELL2, FOXP4, POLL, ATP10D, SOS2, NR1D2, KRT84, TFRC, TIMM10, NSMAF, KRT79, LRRC20, FAM47C, PDE4B, PTPN5, ADCY6, TENT5B, SON, TGFBR1, SCNN1D, UFC1, LHFPL2, COQ6, KDM5A, DUSP9, MTG2, MGLL, NIN, UGCG, HOXC10, PRKACG, LDB3, SEMA4C, TRDN, ESPNL, H2BC12, POGLUT1, ADGRD2, SMTNL1, KIRREL2, RASSF9, APLNR, NEK1, SYNE1, LAMP2, SEC31B, ANKRD24, VGLL1, ADAM9, RLN1, TRIP13, THSD7B, ADORA1, SLC30A2, P2RY2, USH1C, LACC1, SAMD7, MYOT, COX4I2, ELP5, PAPOLA, ATF6, MARCKS, ART5, MB, YTHDC2, MRPL3, ALKBH6, BIRC3, NIPA2, MDFIC, MTMR6, BTN3A3, ARPC5, BPIFA3, SECISBP2, CAND1, ARHGEF16, KPNB1, LDHD, NTRK3, SMPX, C8B, GFAP, BRF1, ARHGAP30, IL4, MIDEAS, ATP1A1, CCDC57, TYSND1, EIF2D, PTH, BAX, OSBP2, FUNDC1, RNF187, ANKRD17, GCM1, RGL1, ANKRD39, GMFG, ARF6, SMAP1, SHCBP1L, UBLCP1, CDHR4, CIMIP2B, METAP2, HMX3, POC5, GLYATL1, PYROXD2, FCF1, DDX3X, DDX18, KCNQ4, NOS2, FAM124B, H3C10, CDK16, FAM184A, SUGT1, BLOC1S2, PIGZ, CPTP, CHST11, POLM, SENP6, DONSON, HSD17B13, ZNF331, LARP4, TNNC1, APC, GBP3, SERBP1, MTRF1L, SLC15A3, MAP3K8, ARAP3, AFTPH, PHF21B, CACNB1, CAB39, NKRF, CTIF, ZNF641, FSCN1, MLYCD, BCAN, PARD6A, AHI1, MADCAM1, RGS22, PRCD, SNX15, RB1, MAS1L, SLURP1, SPR, CPSF4L, TNPO1, IFNGR2, ERP29, SREBF1, PHOSPHO2, SATL1, SMCR8, PPP1R21, BAZ1A, ACAP3, SP7, ABHD2, ITFG2, TGS1, PLCXD3, ABI3BP, ABCA2, KIF6, CCT3, STK32A, A4GALT, IRS1, SULT4A1, SCAI, URAD, KIF1C, CASS4, ACER2, POM121, RAB26, RXRG, WDR24, SMC3, SOX3, ROS1, NKAIN4, VRK1, RAG1, ATP6V0E2, GJB4, SREK1, PRCP, DNAJB13, RGS11, MMP24, LSM11, GNA13, MAN1A1, SLC25A42, CEP57, ACTL6A, EPHA1, RLF, SRP72, EVPLL, HNRNPLL, FAM3C, IREB2, ZFTRAF1, MAPRE1, CBX5, HSF4, BUB3, LUZP1, HMGCR, DNAI7, ECEL1, LRTM1, SOX13, PLD4, FLT4, GLMN, ING2, CDC42SE1, TUT7, STK32C, USP48, C1RL, SLC6A15, PAGE1, MAP7D1, MT1M, SUSD1, CASP2, CTSC, CALB1, CA8, CDH23, KCNH5, LYSMD2, KRAS, RHBDD3, PRPS2, RAB10, PDIA4, SEMA3A, ADAM15, MYL10, DRAM1, ZNF146, CORO1C, GNL3L, CUL3, MIOS, CCDC6, POLE3, CSGALNACT2, IFT81, MCOLN3, APPL1, ZNF562, SUOX, OSBPL9, FAM209A, ALPK3, CCDC78, SRBD1, KCNK7, TM2D2, CDC40, UTP3, PPP5C, VCF1, GADD45A, PIGB, SIRT3, ADGRL1, PCDHGB6, ZNF22, ZC3H3, IL17REL, POLR1E, XRCC5, EMB, FBXW11, CINP, UBASH3B, TDRD3, SMIM14, ZC3HAV1, MESP2, S1PR3, PMM1, CASP4, SLC12A6, TRIQK, CFAP97, RAB8B, FASTKD1, FJX1, VPS9D1, HSPB7, TOP3A, CEP350, ACBD3, FGF16, HDAC11, MUC4, TNC, EDRF1, ZNF92, CRYBB3, ZC3H15, ANP32E, SGK1, MPST, GRID2IP, MAP1LC3C, OGDH, PPP2CA, SPACA4, MAST4, AMHR2, RFK, GYG1, GRM2, SRP19, CD53, HSP90B1, AACS, CPNE3, KBTBD2, ASPNAT, PTBP3, PSMC3IP, SNRPE, UBE2D1, GPR17, UQCC5, MAP2K4, MYT1, PCTP, TMEM37, STXBP1, MKNK2, FGFBP3, CCDC38, ID2, NEDD4L, PELI3, DMRT2, PNP, UBA3, CSRP3, NFYB, LLGL1, API5, LIPI, MYL11, PRSS12, ARID5B, NCEH1, WDFY3, PAK1IP1, CYP46A1, CCDC124, DNMT3B, DCUN1D5, SNRPD1, RAB14, ATM, ENO1, KLHL42, RANBP2, RNASEH2B, LY6K, CIART, UBE2H, PLEKHN1, TSGA10, IL3RA, CRYM, TKFC, RBPMS2, GCLM, PCSK5, DHRS11, MOB1A, TRIM22, RHBDL2, KLF5, PDPN, LYRM9, ATP2B1, EPB41L3, DTX3L, MTX1, DSE, NMRK2, CAMK2G, RIT1, ZWILCH, CS, PREPL, SLC25A24, SLC22A23, DNAJC3, ZFP41, AKT1S1, TENT5A, DEFB132, PPP1R12A, TMEM62, STXBP3, BCAT1, ZNF207, DRC2, TESK1, FMR1, PSMA1, VIPR1, TMEM38B, PPIP5K2, TUBA1C, S100A1, CLDND2, ABCD1, ALOX5AP
